Gene lists read by software from the paper's tables and supplementary files (Rummagene). Names were converted to human gene symbols, whatever the organism studied; row order is not kept.

Genes (5): CDK4, CDK6, GAPDH, PIK3CB, YAP1
Column: 12935_2025_3818_MOESM2_ESM.xls-Sheet1-Primers_used_in_this_paper

Genes (370): AAK1, ABCB1, ABI3, ABI3BP, ACKR1, ADCK5, AGT, AHR, AKT1, ALOX15B, AR, ARF1, ARG2, ARID1A, ARID1B, ARID4B, ARPC1B, ARRB1, ASF1A, ASXL2, ATF6, ATG10, ATR, ATRAID, ATRX, ATXN10, AXL, BAP1, BCL2, BCL2L2, BCLAF1, BHLHE40, BIN1, BLK, BMP4, BMPR2, BNIP3L, BRAF, BRD7, BTG1, BTG2, CAPNS1, CARF, CASP2, CAV1, CAVIN1, CCL2, CCN2, CCN6, CCND1, CD34, CD82, CDC6, CDK18, CDK5, CDK5R1, CDKN1A, CDKN1B, CDKN1C, CDKN2A, CDKN2AIP, CDKN2B, CEACAM1, CEBPB, CHD5, CHEK1, CHEK2, CHUK, CKB, CLCA2, CPEB1, CREG1, CTNNB1, CXCL1, CXCR2, CYBB, DAO, DDB2, DHCR24, DHRS2, DLC1, DMTF1, DPP4, DUSP1, DYRK1A, E2F1, E2F7, EEF1E1, EGLN1, EGR2, EHF, EID3, EIF2AK2, ENG, ENTPD7, EP300, ERBB2, ERRFI1, ERVW-1, ESRRB, ETS1, ETS2, ETV6, EWSR1, FANCD2, FASN, FASTK, FBXO22, FBXO31, FBXO4, FGFR1, FGFR3, FOXA1, FOXO1, FOXO4, FOXP3, GADD45G, GATA4, GDF15, GEMIN2, GJA1, GKN1, GNG11, GNMT, GRIK2, GRK4, GRK6, HBP1, HDAC1, HEPACAM, HIPK2, HIRA, HK3, HMGA1, HMGA2, HNRNPC, HOPX, HRAS, HSPA9, HTRA1, IFI16, IFNG, IGFBP1, IGFBP3, IGFBP5, IGFBP7, IKBKG, IL1A, IL1R1, IL6, ING1, ING2, ING5, IRF1, IRF3, IRF5, IRF7, ITGB3, ITGB4, ITPK1, ITPKB, ITPR1, ITPR2, ITPR3, ITSN2, JAK2, JUNB, KAT5, KCNA1, KDM6B, KEAP1, KLF4, KNDC1, LATS2, LAYN, LIMK1, LPAR1, LY6D, MAD1L1, MAP2K1, MAP2K2, MAP2K6, MAP2K7, MAP3K14, MAP3K5, MAP3K6, MAP3K7, MAPK1, MAPK12, MAPK14, MAPKAPK5, MARCKS, MAST1, MATK, MAVS, MCRS1, MCU, MDP1, MEN1, MEOX1, METTL14, MINK1, MME, MNX1, MOB3A, MORC3, MOS, MST1, MT1G, MVK, MVP, MXD4, NADK, NCAPH2, NDRG1, NDST2, NEK4, NF2, NFKBIA, NINJ1, NLRX1, NOLC1, NOTCH1, NOTCH3, NOX1, NOX4, NQO1, NRAS, NRSN2, NUAK1, OGT, ORAI1, OTX2, PAK2, PAK4, PBRM1, PCGF2, PDCD10, PDGFB, PDIK1L, PDPK1, PDZD2, PEA15, PEBP1, PEX19, PGR, PHB1, PI4KB, PIK3R5, PIM1, PIN1, PINX1, PITX1, PLA2G2A, PLA2R1, PML, PMVK, PNPT1, POU3F1, POU5F1, PPARG, PPP2R1A, PPP2R5A, PRKCD, PRKCH, PRKD1, PRODH, PROX1, PTGS2, PTTG1, PURB, RAF1, RAP1GAP, RARB, RASSF1, RASSF5, RB1, RBL1, RBL2, RBM38, RBP1, RBPJ, RELA, RELB, RNASEL, ROMO1, RPL11, RPS14, RPS6KB1, RPTOR, RRP8, RTN4, RUNX1, SALL1, SELENBP1, SERPINB2, SERPINE1, SFN, SFRP1, SIAH1, SIK1, SIN3B, SLC13A3, SLC31A2, SLC5A2, SMAD1, SMAD3, SMAD5, SMARCB1, SMURF2, SOCS1, SOD2, SORBS2, SOX1, SOX2, SOX5, SP1, SPARC, SPI1, SPIN1, SPOP, SREBF1, SRSF1, SSX2, STAG2, STAT1, STAT3, STAT5A, STAT5B, STAT6, STK32C, STK4, STK40, SUMO2, SUMO3, SYK, TAGLN, TBPL1, TGFB1I1, TGFBI, TIGAR, TLR10, TLR2, TLR3, TMEM9B, TNFSF15, TOM1, TOP1, TOP3A, TP53, TP53BP1, TP53BP2, TP53INP1, TP63, TRIM28, TXNIP, TYK2, UBTD1, ULK3, USP28, VCAN, VENTX, WIF1, WNT16, WNT5A, XAF1, XPO1, YPEL3, ZCCHC10, ZFP36
Column: 12935_2025_3818_MOESM5_ESM.xls-Aging-Induces-Gene_symbol

Genes (474): ABCC6, ACER2, ACLY, AGO2, AGR2, AKAP4, AKR1B1, AKT1S1, AKT3, AKTIP, ALDH2, ALDOA, ALKBH3, ANAPC1, ANLN, ANXA5, APEX1, ARID3A, ASAH1, ASPH, ATF3, ATF7IP, ATG12, ATG4D, ATG5, ATG7, ATM, ATP6V0A2, ATP6V0C, AURKA, AURKB, BAG3, BAZ1A, BCL11B, BCL2L1, BCL3, BCL6, BECN1, BIRC5, BLVRA, BMI1, BMS1, BRCA1, BRD4, BRIP1, BTG3, BUB1, BUB1B, CALR, CARM1, CBS, CBX5, CBX7, CBX8, CCNA2, CCNB1, CCND3, CD28, CDC25A, CDC45, CDC7, CDCA2, CDCA4, CDH1, CDK1, CDK2, CDK2AP1, CDK4, CDK6, CEBPG, CENPA, CHAF1B, CIP2A, CIT, CKAP2, CLPP, CLSPN, CLU, CNOT6, CNOT6L, COX5B, CPT1C, CRISPLD2, CSNK1A1, CSNK2A1, CTH, CTNNAL1, CTSB, CTSD, CUL4B, CUX1, CYB5R3, CYP26A1, DDAH2, DDB1, DDIT4, DEK, DEPTOR, DGCR8, DHX9, DICER1, DIDO1, DIRAS3, DKC1, DNMT1, DNMT3A, DNMT3B, DOT1L, DPY30, DTL, DUSP16, DUSP21, DUSP3, DUSP6, E2F3, ECT2, EGFR, EHMT2, EIF2AK3, EIF4EBP1, EIF4G2, ELAVL1, ELOA, ENDOG, ENO1, EPAS1, EPHA3, EPHA5, EPOR, ERCC1, ESPL1, ESR1, EZH2, FBXO5, FBXW11, FDPS, FERMT1, FERMT2, FGF21, FIS1, FLT1, FNTB, FOS, FOXM1, FOXO3, FOXP1, FOXQ1, FSCN1, FXN, FXR1, G6PD, GAPDH, GGCT, GLI1, GMNN, GMPS, GPC3, GRN, GRPR, GRSF1, GSK3A, GSK3B, GTSE1, HAS1, HAUS4, HDAC2, HDAC3, HDAC4, HDAC7, HELLS, HIF1A, HIVEP1, HJURP, HMGB1, HMGB2, HMGB3, HMGCR, HNRNPA1, HNRNPA3, HNRNPAB, HNRNPD, HOXA9, HS2ST1, HSF1, HSP90AA1, HSP90AB1, HSPA1A, HSPA2, HSPA5, HSPB1, HYOU1, ID1, IL24, ILF3, ILK, IMMT, INCENP, INPP4B, IRAK4, JPT1, JUN, KCNJ12, KDM1A, KDM2B, KDM4C, KDM5B, KDR, KIF11, KIF20A, KIF2C, KIFC1, KL, KRT19, LAMP2, LATS1, LBR, LCN2, LGALS3, LIMA1, LIN54, LIN9, LMNB1, LOX, LOXL2, LPAR3, MAD2L1, MAEL, MAF, MAGEA2, MAGOHB, MAP2K3, MAP4K1, MAPK9, MARCHF5, MCAM, MCL1, MCM3AP, MCM7, MDC1, MDH1, MDK, MDM2, ME1, ME2, MECP2, MED12, MEF2A, MEIS2, MET, MIF, MKRN1, MMP7, MMP9, MORF4L1, MRTFA, MRTFB, MSN, MTDH, MTHFD2, MTOR, MUC4, MUS81, MYBBP1A, MYBL2, MYC, MYCN, MYD88, MYLK, NACC1, NAMPT, NANOG, NBN, NBR1, NCAPG2, NEDD4, NEK1, NEK2, NEK6, NEK9, NF1, NFE2L2, NFKB2, NHEJ1, NIPA2, NLK, NPM1, NR1H2, NRF1, NSUN2, NTN4, NUAK2, NUDT5, NUTF2, OGG1, OPA1, ORC1, OXTR, P2RY14, P3H1, PAPSS2, PARK7, PARP1, PATZ1, PAX8, PDCD11, PDCD4, PELP1, PES1, PHB2, PHGDH, PINK1, PIR, PLD2, PLK1, PON1, POT1, PPARGC1A, PPIB, PPM1B, PPM1D, PPP1R13B, PRKAA2, PRKD2, PRKDC, PRKN, PRMT1, PRMT6, PRPF19, PSMA2, PSMA5, PSMB1, PSMB5, PSMD14, PTEN, PTK2, PTPN6, PYGL, RACGAP1, RACK1, RAD21, RAD23B, RAD51C, RAN, RANBP9, RAPGEF4, RASSF4, RBBP4, RBM39, RBP2, RBX1, RCC1, RECK, RECQL4, RHOA, RNASEH2A, RNASEH2B, RPS9, RRAD, RRAS2, RRM1, RRM2, RRM2B, RUVBL2, S100A6, SAMHD1, SAT2, SDC1, SELENOH, SENP1, SENP7, SETD1A, SGK1, SIRT1, SIRT2, SIRT3, SIRT6, SIRT7, SIX1, SKP2, SLC16A7, SLC25A5, SLC52A1, SMAD2, SMAD6, SMARCA2, SMARCA4, SMARCD1, SMC1A, SMC2, SMG1, SNAI1, SOD1, SOX4, SPAG9, SPHK1, SRC, SRF, SRSF2, SRSF3, STN1, STUB1, SUPT5H, SUV39H1, SUZ12, SYT1, SYT7, TACC3, TBK1, TBX2, TBX3, TEAD1, TEAD4, TERF2, TERT, TFDP1, TFG, TGFB2, TGFBR1, TIMELESS, TLR4, TLR8, TNFSF13, TOPBP1, TP53I3, TPP1, TPR, TPX2, TRA2B, TRDMT1, TRPM7, TRPM8, TRRAP, TSC22D1, TTK, TWIST1, TWIST2, TXN, TYMS, UBE2C, UBE2I, UBE2N, UBE2V1, UBE2V2, UBE3A, UHRF1, USP1, UTP6, VDR, VEGFA, WEE1, WIPI1, WNT2, WNT7B, WRN, WSB1, WT1, WWP1, XIAP, XPC, YAP1, YBX1, YEATS4, YWHAB, YWHAZ, YY1, ZDHHC3, ZEB1, ZFX, ZMAT3, ZMPSTE24, ZMYND11, ZNF148, ZNF207, ZNF217
Column: 12935_2025_3818_MOESM5_ESM.xls-Aging-Inhibits-Gene_symbol

Genes (8): CCN2, RUNX3, TEAD1, TEAD2, TEAD3, TEAD4, WWTR1, YAP1
Column: 12935_2025_3818_MOESM5_ESM.xls-YAP1-Induces-Gene_symbol

Paper: PMC12102897
